Paper: PMC10463559
Source: Rummagene, which extracts columns of genes from supplementary tables. Genes are given as human symbols even where the study used another organism, and not in the table's order.

Column: v1.xml-Table_1-Cancer_Genes_with_Unique_WSB_SNPs_Tate_et_al_2019
Genes (74): AFF1, ARHGAP26, ARNT, ATIC, BARD1, BCORL1, CAMTA1, CBL, CD274, CD79B, CDH1, CDK4, CDKN1B, CIC, CNBP, CNTRL, CREB1, CUX1, DAXX, DDX10, EIF4A2, EP300, ERC1, ETV5, FAT1, FCGR2B, FGFR4, FUS, GNAS, GOLGA5, HRAS, IDH1, JAK3, KAT6B, KMT2A, KMT2C, KMT2D, KNL1, KTN1, LRP1B, MAP3K1, MAP3K13, MEN1, MET, MLH1, MYCL, MYOD1, NCOR2, NFKBIE, NIN, NSD1, NSD2, NSD3, POLD1, POLQ, PREX2, PTPRC, RANBP2, RBM10, RNF213, ROS1, SALL4, SDHA, SETD2, SH3GL1, TCF3, TERT, TET1, TET2, TRIP11, TSC2, VHL, WIF1, WRN

Column: v1.xml-Table_1-Cancer_Driver_Genes_with_Unique_WSB_SNPs_Bailey_et_al_2018
Genes (40): APOB, CD79B, CDH1, CDK4, CDKN1B, CHD3, CIC, EEF1A1, EP300, FAT1, GNAS, GRIN2D, HRAS, IDH1, INPPL1, JAK3, KMT2A, KMT2C, KMT2D, KRT222, MACF1, MAP3K1, MEN1, MET, MLH1, MSH3, MUC6, NSD1, POLQ, POLRMT, PTPRC, RBM10, RFC1, SETD2, TET2, TLR4, TSC2, USP9X, VHL, ZFP36L2

Column: v1.xml-Table_1-WSB_Genes_with_Unique_SNPs_that_are_Cancer_Genes_and_or_Cancer_Driver_Genes
Genes (26): CD79B, CDH1, CDK4, CDKN1B, CIC, EP300, FAT1, GNAS, HRAS, IDH1, JAK3, KMT2A, KMT2C, KMT2D, MAP3K1, MEN1, MET, MLH1, NSD1, POLQ, PTPRC, RBM10, SETD2, TET2, TSC2, VHL
